Source: Rummagene, which extracts columns of genes from supplementary tables. Genes are given as human symbols even where the study used another organism, and not in the table's order.

Genes (187): ACACA, ACE2, ACTG1, ACTN4, ADGRG6, AFTPH, AGFG1, AHNAK, AHNAK2, AKAP12, AKR1B1, AKR1B10, AKR1C1, AKR1C2, ANXA1, ANXA2, ANXA5, ATP5F1A, ATP5F1B, AXL, BAIAP2, BAIAP2L1, BANF1, BET1L, CACYBP, CAV1, CCT2, CD44, CEP83, CFL1, CHMP4B, CHP1, CKAP4, CKMT1B, CLDN1, CLINT1, CNOT12, CPLX2, CRIM1, CTNNA3, CTTN, CYB5A, CYB5B, DCBLD2, DXO, EEF1D, EEF2, EFHD2, EGFR, EMD, ENO1, EPB41L2, FARSA, FASN, FAU, FLNA, FTH1, FTL, G6PD, GAPDH, GOLGA3, GOLGA4, GOLGB1, GPRC5A, GRIPAP1, H2BC15, H3-3B, H3-7, H3C15, H4C1, HLA-DPB1, HNRNPH1, HSP90B1, HSPA1B, HSPA5, HSPA8, HSPB1, IGF2R, INA, INTS8, ITGB1, ITGB6, JPT1, JPT2, KIRREL1, KRT18, LAMTOR1, LASP1, LBR, LDHA, LDHB, LMNA, LY86, MAP1B, MCCC1, MLLT11, MYH9, MYO7A, MYOF, NIBAN2, OTOA, PC, PCCA, PDXDC1, PFN1, PHB1, PKM, PLEC, PPIA, PPL, PRDX1, PRDX5, PRPF39, PTPRJ, RAB11A, RAB11FIP1, RAB11FIP5, RACK1, RAN, RBM14, RELA, RHOB, RPL11, RPL12, RPL14, RPL18, RPL19, RPL21, RPL28, RPL31, RPL32, RPL36A, RPL37, RPL4, RPL7, RPL7A, RPL8, RPL9, RPS12, RPS14, RPS20, RPS24, RPS27, RPS27A, RPS4X, RPS6, RPS8, RPS9, RPSA, S100A11, SEC22B, SLC12A2, SLC1A5, SLC25A5, SLC2A1, SLC3A2, SNAP23, SNAP29, SNRPB2, SNX1, SNX3, SPTAN1, SQSTM1, SRPRB, STIM1, STOML2, SURF6, SYAP1, SYNM, SYNRG, TACC2, TAGLN2, TFRC, TGM2, TMEM59, TMPO, TRIM8, TTN, TUBA1C, TUBB, TUBB4B, TXN, VAMP3, VAPB, VDAC2, VIM, ZNF804B
Column: Table_1.xlsx-Ratio1-Gene

Paper: PMC11236563
